Paper: PMC9729304 (part 25 of 25)
Gene lists read by software from the paper's tables and supplementary files (Rummagene). Names were converted to human gene symbols, whatever the organism studied; row order is not kept.

Column: 41467_2022_35043_MOESM8_ESM.xlsx-ACI_TGFBRi_cluster10-gene
Caption: cell expressing G2/M cell cycle phase markers (G2/Mhigh) or progenitor-like cells expressing alveolar markers (Elf**5**)  Supplementary Dataset 5
Genes (881): AARSD1, ABCG2, ABHD5, ACAA2, ACACB, ACADL, ACADS, ACLY, ACOT13, ACSL1, ACSL5, ACTA2, ACTG2, ACTL6A, AGT, AGTRAP, AHCY, AIMP2, ALDH16A1, ALDH5A1, ALDH7A1, ALDOC, ALG13, ALG5, ALYREF, ANAPC1, ANAPC5, ANGPT1, ANP32B, ANP32E, ANXA1, ANXA11, ANXA2, ANXA8, AP1S1, AP2M1, AP2S1, APEX1, APIP, AR, ARHGAP11A, ARHGEF2, ARL6IP1, ARL6IP5, ARPC1B, ARPC5L, ARRDC4, ASF1B, ASH2L, ASPM, ATAD2, ATAD5, ATF4, ATP2C2, ATP5F1A, ATP5F1B, ATP5MC1, ATP6V1B1, ATXN10, AURKA, AURKB, B3GALNT1, BABAM1, BAG1, BANF1, BARD1, BARX2, BCAS2, BCL2L15, BEX3, BICDL2, BIRC5, BLMH, BLOC1S2, BLOC1S6, BOLA1, BRCA1, BRCA2, BTG2, BTN1A1, BUB1, BUB1B, BUB3, BZW2, CABCOCO1, CADPS2, CALD1, CALM1, CALM3, CAMLG, CBX3, CCDC12, CCDC18, CCDC181, CCDC34, CCDC88C, CCHCR1, CCNA2, CCNB1, CCT8, CD14, CD320, CD59, CD63, CD81, CD82, CD83, CDC123, CDC20, CDC42SE1, CDCA2, CDCA3, CDCA8, CDK1, CDK2AP2, CDK4, CDK5RAP2, CDKN2C, CDKN3, CEACAM1, CEL, CENPA, CENPC, CENPE, CENPF, CENPH, CENPK, CENPM, CENPP, CENPU, CENPW, CEP55, CEP89, CGN, CGNL1, CHCHD5, CHEK2, CHI3L1, CHMP4C, CHMP6, CHST1, CIAO2A, CIP2A, CIRBP, CIT, CKAP2, CKAP2L, CKAP5, CKS1B, CKS2, CLDN3, CLDN4, CLDN7, CLIC1, CLINT1, CLMN, CLN6, CLTA, CMAS, CNN1, CNN3, CNP, CNPY3, COBL, COBLL1, COL17A1, COL4A1, COL4A2, COMMD2, COMMD8, COPS3, COPS9, COQ7, CORO1B, COX19, COX20, COX5A, CPNE8, CRABP2, CRB3, CREB5, CRELD2, CRIP2, CRYL1, CSN1S1, CSN2, CSN3, CTC1, CTNNBIP1, CTSB, CTSC, CTSZ, CUEDC2, CXADR, CXCL1, CXCL2, CYC1, CYP24A1, DAB2, DAPK1, DARS1, DAZAP1, DBF4, DCAKD, DCTPP1, DDAH1, DDT, DDX23, DDX39A, DDX5, DENND3, DEPDC1, DERA, DERL2, DFFA, DHFR, DIAPH3, DLD, DLGAP1, DLGAP5, DLST, DNAJA3, DNAJB1, DNAJB11, DNAJC9, DNMBP, DNMT1, DOCK8, DPM2, DPY30, DSCC1, DSP, DSTN, DTYMK, DUOX1, DUOXA1, DUS1L, DUSP22, DUSP6, DUT, DYNLT1, EBP, EBPL, ECI1, ECT2, EEF1E1, EEPD1, EFTUD2, EGFL8, EGR1, EHD1, EHD4, EHF, EHMT2, EIF1, EIF2B2, EIF2B5, EIF2S1, EIF4A1, EIF4EBP1, ELF5, ELOF1, EMC8, ENO1, ENPP3, EPAS1, EPSTI1, ESCO2, ESD, ETFA, ETS2, EXOSC8, EZH2, FABP3, FABP5, FADS1, FAHD2A, FAM177A1, FAM20C, FAM89A, FASN, FBLN2, FBXL6, FH, FKBP2, FKBP3, FLT1, FOXM1, FRK, FRMD8, FTH1, FXYD5, G0S2, G2E3, GALK1, GAR1, GAS2L3, GCH1, GCSH, GDA, GEMIN8, GET3, GGA2, GGH, GHITM, GINS1, GINS4, GIPC1, GJA1, GJB1, GJB2, GM2A, GMNN, GNB2, GP2, GPI, GPR108, GRK2, GRN, GRPEL2, GSK3A, GUF1, H1-1, H1-2, H1-3, H1-4, H1-5, H2AC12, H2AX, H2AZ1, H2AZ2, H2BC17, HACD2, HARS1, HAT1, HAUS4, HAUS6, HBEGF, HDDC3, HDGF, HINT1, HINT3, HIRIP3, HIVEP3, HLTF, HMBS, HMGB1, HMGB2, HMGN2, HMMR, HOOK1, HPF1, HSD11B1, HSD17B12, HSDL2, HSP90B1, HSPA4L, HSPB1, HSPBP1, HSPD1, IDH3G, IER5, IFNGR1, IGFBP2, IGSF8, IL17RE, IL33, IMPA2, INCENP, INHBB, INO80C, INTS10, IQGAP1, IQGAP3, IRX2, ITGB1, ITGB3BP, IVD, IVNS1ABP, JAGN1, JMJD1C, JPT1, JPT2, KCNN4, KDELR3, KEAP1, KHDRBS3, KIF11, KIF15, KIF18A, KIF18B, KIF20A, KIF20B, KIF22, KIF23, KIF2C, KIF4A, KIFC1, KIT, KITLG, KLHDC3, KNL1, KNSTRN, KNTC1, KRT17, KRT5, KRT8, LALBA, LARP4B, LAS1L, LBP, LCN2, LDHA, LDHB, LDLRAD4, LGALS3, LGALS7, LGALS9, LIG1, LIPA, LMNB1, LMO2, LONP1, LONP2, LPCAT2, LPL, LRPPRC, LRRC45, LRRC59, LSM2, LSM3, LSM4, LSM5, LSM8, LSR, LTBP1, LTC4S, LUZP1, LYN, MAD2L1, MAFB, MAN2B1, MANF, MAP1LC3A, MAPK3, MAPKAPK3, MARCKS, MASTL, MBOAT1, MCEE, MCM10, MCM2, MCM3, MCM4, MCM5, MCM6, MCM7, MDH1, MDK, ME1, MED10, MED11, MELK, MFGE8, MGP, MGST1, MIPEP, MIS18BP1, MIX23, MKI67, MMADHC, MND1, MORF4L2, MPC1, MPC2, MPG, MPST, MPZL1, MRPL11, MRPL13, MRPL14, MRPL16, MRPL17, MRPL2, MRPL21, MRPL27, MRPL37, MRPL45, MRPL46, MRPL50, MRPL55, MRPS12, MRPS18A, MRPS26, MSRB2, MT-ND1, MT-ND2, MT-ND4, MTCH2, MTSS1, MUC15, MYCBP, MYH11, MYL6, MYL9, MYLK, MYO5C, MYO6, MYOF, N4BP1, NAPRT, NAXE, NCAPD3, NCAPG, NCAPG2, NCAPH, NCDN, NCK1, NDC80, NDE1, NDRG1, NDUFAB1, NDUFAF3, NDUFC2, NDUFS5, NEK2, NELFA, NEXN, NFKBIA, NFS1, NGEF, NHERF1, NIPSNAP2, NKAPD1, NMD3, NME1, NME2, NMRAL1, NMT1, NOP10, NPC2, NPDC1, NPM1, NPTXR, NR1I4, NRM, NSD2, NSMCE1, NSMCE2, NSUN2, NT5DC2, NTN1, NUBPL, NUCB2, NUCKS1, NUDCD2, NUDT1, NUF2, NUP43, NUP88, NUSAP1, NXT1, OCLN, ODAM, ODF2, OGFRL1, OLAH, ORAI1, ORC6, ORMDL2, OSGEP, OSTC, OTOS, OXCT1, P4HB, PABPC4, PAICS, PAK4, PARD6B, PARL, PC, PCCB, PCLAF, PCMT1, PCP4, PDE4B, PDHB, PDIA6, PDK4, PDLIM2, PDPN, PDRG1, PDZRN3, PERP, PET100, PGLS, PGM3, PHGDH, PHLDA3, PIN1, PKIB, PKMYT1, PLAC8, PLAUR, PLCE1, PLEC, PLEKHB1, PLET1, PLIN2, PLK1, PLK4, PLP2, PLPP2, PLSCR1, PMF1, PMP22, PNPO, PODXL, POLA1, POLD2, POLE3, POLR2B, POP4, PPIF, PPIH, PPIL1, PPM1G, PPP1CA, PPP1R14C, PPP1R1B, PRC1, PRDX1, PRDX2, PRDX4, PRIM1, PRIM2, PRKAA2, PRMT9, PRR27, PRSS8, PSIP1, PSMA6, PSMB9, PSMD14, PSMG1, PSMG3, PTGDS, PTMA, PTPA, PTTG1, PTTG1IP, QSOX1, RAB11FIP1, RAB13, RAB25, RAB38, RAB7B, RACGAP1, RAD18, RAD51, RAD51AP1, RAN, RANBP1, RANGAP1, RAPGEF5, RASGRP3, RASSF4, RBBP7, RCAN1, REEP4, REEP5, RFC2, RFC3, RFC4, RFC5, RFLNB, RHBDL2, RHOV, RNASEH2A, RNASEH2B, RNASEH2C, RND1, RNF126, RNF5, ROGDI, RPA2, RPA3, RPGRIP1L, RPH3AL, RPN2, RPP21, RPS19BP1, RPS2, RPS4Y2, RPS6KA5, RRM1, RRM2, RRP1B, RTN1, RUNX1, RUVBL1, RUVBL2, SAE1, SAMM50, SAPCD2, SAXO6, SCAMP2, SCARB1, SCGB2A1, SCNN1B, SDF2L1, SDHD, SEC11C, SELENOH, SEMA5A, SERF2, SF3A1, SF3A3, SGO2, SH3BP2, SHCBP1, SIVA1, SKA1, SKA2, SKA3, SLC1A1, SLC25A1, SLC25A10, SLC25A5, SLC29A1, SLC30A4, SLC34A2, SLC35A4, SLC35B2, SLC38A2, SLC38A3, SLC45A3, SLC50A1, SMARCD2, SMC2, SMC4, SMC6, SMG9, SMIM22, SMN1, SNCG, SNORC, SNRNP25, SNRNP40, SNRPA, SNRPA1, SNRPD1, SNRPF, SNX27, SNX6, SPARC, SPATA13, SPC24, SPC25, SPDL1, SPTSSA, SQOR, SRD5A1, SRRM2, SSNA1, SSR1, SSR2, SSR4, SSRP1, SSX2IP, ST14, ST3GAL4, STAC2, STAT5A, STEAP4, STK39, STMN1, STOML2, STT3B, SVIL, SYNM, SYT12, TAB1, TACC3, TAF10, TAF12, TAF13, TAGLN, TALDO1, TAMALIN, TAMM41, TAX1BP3, TC2N, TCEAL8, TCEAL9, TCF19, TECR, TEN1, TEP1, TF, TFAM, TFG, TFRC, TGFB2, TGFB3, THOC3, THOP1, THRSP, TIMCC, TIMM13, TIMM50, TIMP1, TIMP2, TIMP4, TK1, TM9SF4, TMCC3, TMED4, TMED9, TMEM120A, TMEM165, TMEM254, TMEM256, TMPO, TMTC4, TNFAIP2, TNFSF13, TNNT2, TOP2A, TOPBP1, TPM2, TPM4, TPT1, TPX2, TRAP1, TRAPPC1, TRAPPC2B, TRAPPC3, TRIM27, TRIM28, TRIM37, TROAP, TSLIG1, TSLIG3A, TSPAN7, TTK, TUBA1B, TUBB, TUBB2A, TUBB4A, TUBB4B, TUFM, TXN, TYMS, UACA, UBE2C, UBE2L6, UBL4A, UCHL5, UCP2, UGP2, UHRF1, USP1, USP5, USP6NL, UXT, VCL, VDAC3, VDR, VPS36, VRK1, WDR3, WDR83OS, WFDC3, WNT5B, XDH, XRCC1, YARS1, YWHAE, ZCCHC17, ZFP36L1

Column: 41467_2022_35043_MOESM8_ESM.xlsx-ACI_TGFBRi_cluster11-gene
Caption: cell expressing G2/M cell cycle phase markers (G2/Mhigh) or progenitor-like cells expressing alveolar markers (Elf**5**)  Supplementary Dataset 5
Genes (532): ABI3BP, ACVRL1, ADAMTS1, ADAMTS12, ADAMTS2, ADAMTS4, ADAMTSL4, ADCY3, ADCYAP1R1, AEBP1, AKAP12, AKAP6, ALDH3A2, AMIGO2, ANGPT2, ANGPTL1, ANK2, ANKRD24, ANTXR2, ANXA5, ANXA6, AOC3, APCDD1, APOLD1, ARHGAP10, ARHGDIB, ARHGEF25, ARHGEF7, ASIP, ASPN, ATG16L1, ATP1A2, ATP1B2, AVPR1A, B4GALT1, B4GALT5, BCAM, BCAT1, BCR, BGN, BICC1, BMP2, C1QTNF1, C1QTNF2, C1QTNF5, C1QTNF7, C1R, C1S, C7, CADM3, CALCRL, CALM1, CAP2, CASP12, CASQ2, CAV1, CAVIN3, CBX6, CCDC25, CCDC80, CCDC88A, CCL2, CCL7, CCN3, CCND2, CCRL2, CCSER2, CD24, CD248, CD34, CD48, CD63, CDC42EP2, CDH1, CDH11, CDH19, CDH2, CDR2L, CERCAM, CFL2, CH25H, CHPT1, CKAP4, CKB, CLDN3, CLDN4, CLEC11A, CLEC14A, CLEC3B, CLMP, CLSTN3, CNDP2, CNKSR2, CNPY4, COL13A1, COL15A1, COL18A1, COL1A1, COL3A1, COL4A4, COL5A1, COL5A2, COL5A3, COL6A1, COL6A2, COLEC12, COX4I2, COXFA4L2, CPE, CPED1, CPQ, CPXM1, CPXM2, CPZ, CRABP1, CREB3L1, CREM, CRIP1, CRY2, CRYAB, CSPG4, CSRP2, CST3, CTBS, CTHRC1, CTSH, CTSK, CYB5R3, CYGB, CYRIA, DBI, DCHS1, DCN, DDR2, DES, DGKB, DIPK1B, DLC1, DLGAP4, DMD, DMPK, DNM1, DNM3, DPT, DUSP14, EBF1, EBF3, ECM1, ECM2, EDNRA, EDNRB, EEF1A1, EEF1G, EEF2, EFEMP1, EFEMP2, EGFLAM, EGR2, EHD2, ELN, EMP3, ENPP2, EPAS1, EPCAM, ESAM, EZR, FABP4, FAM110B, FAM114A1, FAP, FBLN1, FBLN5, FBN1, FEZ2, FGF2, FGF7, FGL2, FHL1, FIBIN, FILIP1, FILIP1L, FKBP14, FKBP5, FKBP9, FMO1, FMO2, FN1, FOXS1, FRY, FSTL1, FXYD1, FXYD3, FZD1, FZD4, GADD45B, GALNT16, GALNT5, GAS7, GATA6, GBP2, GBP7, GDA, GDF10, GEM, GGTA1, GJA4, GJC1, GLUD1, GNG2, GPC3, GPX3, GPX7, GPX8, GRB10, GSTO1, GUCY1A1, GUCY1B1, GULP1, HACE1, HAS1, HDGFL3, HIP1, HMCN1, HOXC8, HRC, HSP90AB1, HSPB8, HTRA1, HTRA3, ID1, ID3, IFFO1, IFIT2, IFT38, IGF1, IGFBP3, IGFBP4, IGFBP6, IGFBP7, IKBIP, IL17D, IL1R1, IL6, ILK, INHBA, INPP4B, ISCA1, ISLR, ITGA7, ITGBL1, ITIH3, ITM2A, JAM2, KANK2, KAZALD1, KRT18, KRT8, LAMA2, LAMA4, LAMB2, LATS2, LCAT, LDB2, LDB3, LGALS1, LGALS3BP, LGI4, LHFPL2, LHFPL6, LIMCH1, LIMS2, LIX1L, LOX, LOXL1, LOXL2, LRRC32, LRRN4CL, LTBP1, LUM, MAP1A, MAP1B, MAP3K7CL, MAP7D2, MARK1, MARVELD1, MCAM, MEF2C, MEIS2, MEOX2, METRN, METRNL, MFAP2, MFAP5, MGP, MMP27, MNDA, MRAS, MRGPRF, MRPL33, MTSS2, MUSTN1, MXRA8, MYL1, MYOCD, NBL1, NCAM1, NDRG2, NEB, NFIL3, NFU1, NID1, NID2, NNMT, NOP14, NOVA1, NPY1R, NR2F1, NR2F2, NR4A2, NRGN, NRP1, NRP2, NTF3, NTRK2, NUCB2, OAF, OGN, OLFML1, OLFML2B, OLFML3, OSR2, P2RX1, P3H3, PALM2AKAP2, PAM, PARM1, PCDH19, PCOLCE, PCOLCE2, PCP4L1, PDE3A, PDE8A, PDGFRA, PDGFRB, PDGFRL, PEA15, PENK, PKDCC, PKIG, PLAAT3, PLAC9, PLAGL1, PLAT, PLCB4, PLEKHA4, PLEKHF1, PLN, PLP1, PLPP3, PMP22, POMT2, POSTN, PPIC, PPP1R12C, PPP1R3B, PRDM1, PRDM16, PREX2, PROCR, PRPH, PRRX1, PRRX2, PRSS23, PTGIR, PTGS2, PTP4A3, PXDC1, RAB31, RACK1, RAMP1, RAMP2, RAP2A, RARRES2, RASGRP2, RBP4, RCAN2, RCN3, RCSD1, RECK, RELT, REM1, RERG, RERGL, RFTN1, RGCC, RGS10, RGS4, RGS5, RHOJ, RNF144A, ROCK2, RPL10, RPL11, RPL12, RPL13, RPL14, RPL15, RPL17, RPL18, RPL18A, RPL19, RPL23, RPL23A, RPL24, RPL26, RPL27A, RPL29, RPL3, RPL35, RPL41, RPL5, RPL6, RPL7, RPL9, RPLP0, RPLP1, RPS11, RPS12, RPS16, RPS18, RPS3, RPS3A, RPS5, RPS7, RPS8, RRAD, RUNX1T1, S100A4, S1PR3, SACS, SAPCD1, SBSPON, SCN7A, SCPEP1, SELENOM, SERPINE1, SERPINF1, SERPING1, SERPINH1, SGCB, SGCE, SHOX2, SLC12A4, SLC1A5, SLC22A3, SLC2A4, SLC35B4, SLC48A1, SLFN5, SLIT3, SMIM11, SMOC2, SNCG, SNED1, SOD3, SOX5, SPARC, SPARCL1, SPINK8, SPINT2, SPON1, SPON2, SPRY4, SRPX, SSPN, ST3GAL4, STARD9, STN1, STRA6, STX2, SULT1A1, TBX15, TCF4, TENT5A, TFEB, TFPI, TFPI2, TGFBI, THBD, THBS2, THRA, THY1, TIFA, TIMP1, TIMP2, TMEFF2, TMEM109, TMEM140, TMEM184B, TMEM250, TMEM263, TMEM38B, TMOD1, TMOD2, TNFAIP6, TPPP3, TPST1, TPST2, TPT1, TRARG1, TREX1, TRIM16, TSPAN11, TSPAN3, TTLL7, TTYH1, TUBB2A, TWIST1, TWIST2, TXNDC12, UGDH, USP11, VCAM1, VEGFC, VIM, VLDLR, WFDC1, XIRP1, ZCCHC24, ZEB1, ZEB2, ZFHX3
